Paper: PMC7339923
Gene lists read by software from the paper's tables and supplementary files (Rummagene). Names were converted to human gene symbols, whatever the organism studied; row order is not kept.

Column: v1.xml-Table_1-Promoter
Genes (6): OLIG2, POMC, SOD1, SYN1, ENO2, GFAP
